Paper: PMC9860080 (part 2 of 2)
Source: Rummagene, which extracts columns of genes from supplementary tables. Genes are given as human symbols even where the study used another organism, and not in the table's order.

Column: mmc2.xlsx-Energy_metabolism_Figure_S2C-MGAT4C
Genes (144): AASS, ACAA2, ACACB, ACADL, ACADM, ACADSB, ACAT1, ACSL1, ACSL3, ADCY2, ADCY5, ADCY9, ADI1, ADK, ADSS1, AGL, AGPS, AK4, ALAD, ALAS2, ALDH4A1, ALDH5A1, ALDH6A1, AMACR, AMY2B, ARG2, ATP5PF, AUH, B3GALT2, BCKDHB, BDH1, BDH2, BPNT2, C1GALT1, CA14, CA8, CKM, CKMT2, CMBL, COX11, COX6A2, COX6C, CPS1, CRLS1, CYP1A1, DGAT2, DGKB, DGKH, DHFR, DHTKD1, DLAT, ENPP4, ETNPPL, FECH, FH, FPGT, GALNT1, GALNT16, GALNTL6, GCNT2, GGCT, GLCE, GLUD1, GOT2, GPAT3, GSTM2, GSTM3, GSTM4, GUCY1A2, HACD1, HADH, HADHB, HIBADH, HMGCLL1, HSD17B4, IDI1, ITPK1, LDHA, LDHB, LPCAT4, LPIN1, LPL, MAOB, MAT1A, MAT2B, MBOAT2, MCCC1, MCCC2, ME1, MGAT4A, MGLL, MMUT, MOCS2, MT-ATP6, MT-ATP8, MT-CO1, MT-CO3, MT-CYB, MT-ND1, MT-ND2, MT-ND4, MT-ND4L, MT-ND5, MT-ND6, MVK, NAMPT, NDUFA5, NDUFAB1, NDUFB5, NNT, NTPCR, NUDT12, OXCT1, PAFAH1B1, PCYT1A, PCYT1B, PDE1A, PDE1C, PDE4D, PDE6D, PDHA1, PDHX, PFKP, PGAM2, PGM1, PIGN, PIK3C2B, PIK3CA, PLCD4, PLD1, PPP1R3C, PRKAA2, PTDSS1, PTGES3, PYGM, RFK, RGN, SAT1, SCD5, SELENBP1, SGMS1, SIRT5, SUCLG2, TUSC3

Column: mmc4.xlsx-DEGs_TTNtv_vs_WT-List_of_DEGs_in_cardiomyocytes_comparing_TTNtv_versus_WT
Caption: in TTNtv cells but were partially restored by sarcomere modulator treatment (Figure 7H and **Table S3**)  Table S3. List of DEGs in cardiomyocytes among WT, TTNtv, and sarcomere modulators-treated TTNtv CMW groups by scRNA-seq
Genes (656): A2M, AAK1, ACAA2, ACADVL, ACTB, ACTC1, ACTN4, ADAMTS1, ADM, ADRB1, AK4, AKAP12, AKIRIN2, ALDOC, ALKBH5, AMD1, ANGPTL4, ANKH, ANKRD1, ANKRD12, ANXA2, ANXA5, AOPEP, APOBEC2, ARAF, AREG, ARID1A, ARID5B, ARL5A, ARLN, ARMCX3, ARPC5L, ASB2, ATF3, ATP13A3, ATP1B1, ATP2A2, ATP5F1E, ATP5IF1, ATP5ME, ATP5PD, ATP6V1F, B2M, BAMBI, BCAR1, BCOR, BEND5, BHLHE41, BNIP3, BNIP3L, BRD2, BRINP3, BST2, BTG1, BTG2, BTG3, BZW1, C12orf57, C12orf75, C14orf180, C1QTNF1, C7, CALD1, CAPZA2, CAST, CAV1, CAV2, CAVIN1, CAVIN4, CBARP, CBX6, CCDC3, CCDC34, CCL21, CCNL1, CD151, CD63, CDCA2, CDCA4, CDH11, CDH2, CDK16, CEBPB, CEBPD, CFL2, CHMP1B, CHRM2, CITED2, CITED4, CKM, CKMT2, CLIC1, CLIC5, CLU, CMYA5, CNN1, CNN3, COL18A1, COL3A1, COMMD6, CORO1C, COX17, COX5B, COX6A1, COX6B1, COX6C, COX7C, CPEB4, CPNE5, CRABP2, CRYAB, CS, CSNK1A1, CSRP2, CSRP3, CSTB, CTNNB1, CTSB, CUTA, CXADR, CXXC5, CYB5R3, CYSTM1, DDIT3, DDIT4, DDX24, DEPP1, DES, DGKD, DGKH, DGKI, DICER1, DNAJB1, DOT1L, DRAP1, DSTN, DUSP1, DUSP14, DUSP2, DUSP6, DYNLL2, DYNLT1, ECH1, EEF1B2, EGLN1, EGLN3, EGR1, EID1, EIF1B, EIF2AK3, EIF3J, EIF4A1, EIF4A3, EIF5A, EIF5B, ELOB, EMC10, EMILIN2, EMP3, ENO1, ENO2, ENTREP1, EPHA4, EPM2AIP1, ERO1A, FABP5, FADS1, FAM162A, FAM43A, FAM53C, FAU, FBXO9, FDFT1, FEM1B, FEM1C, FGF12, FGF18, FGFR1, FHL1, FIGN, FILIP1, FITM2, FLNC, FN1, FNDC5, FNIP2, FOS, FOSB, FOSL2, FRMD3, FRZB, FTH1, FTL, FUS, FXYD6, G0S2, GADD45A, GADD45B, GAPDH, GBE1, GDF15, GEM, GFOD1, GJC1, GLRX2, GLS, GNG5, GOLGA4, GOLIM4, GOLPH3, GOT2, GPAT3, GPC1, GPX4, GSN, H2BC21, H3-3B, HAND2, HDAC8, HECTD2, HES1, HES4, HILPDA, HIPK2, HK2, HLA-B, HLA-C, HMGA1, HMGB1, HMGCS1, HNRNPF, HOMER1, HRH1, HS3ST3A1, HSP90AB1, HSPA1A, HSPA8, HSPB3, HSPB6, HSPB7, HSPB8, HSPH1, IER2, IER3, IER5, IER5L, IGF2, IGFBP2, IGFBP4, IGFBP5, IGFBP7, IL1RAP, IL6R, INSIG1, INSIG2, IRS1, ITGA3, ITGB1, ITM2B, JPH1, JUN, JUND, KDM3A, KDM6A, KDM7A, KIF21A, KIF26B, KLF2, KLF5, KLHL24, KRT18, KRT19, KRT8, KTN1, LDB3, LDHA, LGALS3, LGALS3BP, LGR4, LIMS1, LMNA, LMO4, LMO7, LMOD2, LMOD3, LONRF2, LOXL4, LRATD2, LRRC10, LRRC2, LRRC49, LRRFIP1, LYSET, LZTS2, MAFF, MAFK, MAGED1, MANF, MAP1LC3B, MAP2K3, MAP4, MAPK6, MAT2A, MB, MCL1, MEF2A, METRNL, MGP, MICAL3, MIDEAS, MIDN, MIF, MIMS1, MITF, MORF4L1, MOSPD1, MRPL33, MRPS6, MSRB3, MT-ATP6, MT-ATP8, MT-CO1, MT-CO2, MT-CO3, MT-CYB, MT-ND1, MT-ND2, MT-ND4, MT-ND4L, MTFP1, MTUS1, MYADM, MYH6, MYH7, MYH7B, MYL12A, MYL2, MYL7, MYOCD, MYPN, MYZAP, NAB1, NAB2, NACA, NAMPT, NCS1, NDUFA1, NDUFA3, NDUFA6, NDUFB1, NDUFB2, NDUFB4, NDUFC1, NDUFC2, NDUFS5, NECTIN1, NEXN, NFIC, NFIL3, NKX2-5, NMRK2, NOVA1, NPPA, NPPB, NR4A3, NRAP, NREP, NRTN, NSA2, NUAK1, NUCLEOLIN, NUPR1, OAZ1, OAZ2, OST4, OXA1L, P4HA1, PA2G4, PAG1, PAK2, PALLD, PBX1, PCBP2, PCDH7, PCGF5, PCSK1N, PDE4DIP, PDGFA, PDIA6, PDK1, PDK4, PDLIM1, PDLIM5, PEG10, PERP, PET100, PFDN5, PFKFB3, PFKP, PGK1, PGP, PHLDA1, PHLDA2, PHLDA3, PHPT1, PIK3R3, PIM1, PIM3, PKIA, PLAAT4, PLAU, PLCG2, PLEKHO1, PLIN3, PLK2, PLOD2, PLPP3, PMEPA1, PNPLA8, POFUT4, POLR2L, POU2F2, PPFIBP1, PPP1CB, PPP1R14B, PPP1R14C, PPP2R5A, PRICKLE1, PRKAG2, PRKAR1A, PROS1, PRSS35, PSMA7, PTMA, PTN, PTTG1IP, PXDC1, RAB2A, RAC1, RAMP1, RAN, RAP1B, RARA, RBM24, RBM39, RBPJ, RCAN1, RDH14, RETREG1, RGS5, RHEB, RHOB, RHOBTB2, RICTOR, RLF, RNF19A, RNF207, RNF24, RNMT, ROGDI, ROMO1, ROR1, RORA, RPL10, RPL10A, RPL12, RPL13, RPL13A, RPL14, RPL17, RPL18, RPL18A, RPL19, RPL21, RPL22, RPL23, RPL23A, RPL24, RPL27, RPL27A, RPL28, RPL30, RPL31, RPL32, RPL35, RPL35A, RPL36, RPL36A, RPL37, RPL37A, RPL38, RPL39, RPL41, RPL6, RPLP0, RPLP1, RPLP2, RPS10, RPS11, RPS12, RPS13, RPS14, RPS15, RPS16, RPS17, RPS18, RPS19, RPS20, RPS21, RPS23, RPS24, RPS25, RPS26, RPS27, RPS27A, RPS27L, RPS28, RPS29, RPS5, RPS6KA3, RPS7, RPS8, RRAD, RSRC2, RUNX1T1, RYBP, S100A10, S100A11, S100A13, S100A4, S100A6, SAP30, SAT1, SCARB2, SDC4, SEC61B, SEC61G, SEPTIN7, SERF2, SERPINE1, SERPINF1, SET, SGCA, SGMS2, SH3BGR, SH3BGRL3, SH3GLB1, SH3RF1, SHB, SLC16A3, SLC17A5, SLC27A6, SLC2A1, SLC2A3, SLC38A1, SLC3A2, SLC8A1, SLCO5A1, SLIT2, SMIM30, SMS, SMYD1, SNRPD2, SOCS3, SOD3, SPARC, SPHK1, SQSTM1, SRP14, SRRM1, SRRM2, SSR3, ST3GAL1, ST3GAL6, STARD4, STC2, STK17A, STMN1, STRIP2, SVIL, SYNJ2, SYNPO2L, TAB2, TAF1D, TAGLN, TBCA, TBX5, TCEAL4, TCF25, TECRL, TENT5A, TESC, TGFB1I1, THBS1, TIMP1, TIMP3, TLN1, TM4SF1, TMA7, TMED9, TMEM176A, TMEM176B, TMEM200C, TMEM258, TMSB10, TMX4, TNFRSF11B, TNFRSF12A, TNNC1, TNNI3, TNNT2, TOMM7, TOP1, TP53INP2, TPI1, TPM1, TPM2, TRIM55, TRIM63, TSC22D1, TTN, TUBA1A, TUBB2A, TUBB6, TXNIP, UBA52, UBC, UBE2B, UBE2I, UBL5, UBR3, UBXN4, UGP2, UPP1, UQCR10, UQCR11, VASN, VASP, VEGFA, VIM, WDR45B, WEE1, WNK1, WSB1, WWTR1, XIRP1, XIRP2, XPO4, YY1, ZBTB1, ZCCHC2, ZFP36, ZNF292, ZNF385D, ZNF436, ZYX

Column: mmc4.xlsx-DEGs_TTNtv_vs_138-List_of_DEGs_in_cardiomyocytes_comparing_TTNtv_treated_with_CK-1317138_versus_TTNtv
Genes (46): A2M, ANKRD1, CCDC3, CCL21, CCN1, CD151, CEBPD, CHCHD2, CKM, DNAJB1, FBN2, FBXO32, FGF12, FHL1, FTL, G0S2, GADD45B, GADD45G, GPR22, HSPA1A, HSPA1B, HSPA6, HSPB1, IER3, IGFBP5, JUN, MB, MID1IP1, MT-ND3, MT-ND4L, MYL2, MYL9, NPPB, OTUD1, PCDH7, PIM1, RPL13A, RPS10, SOCS3, SPARC, TNNI3, TPM1, VIM, XIRP1, ZFP36, ZFP36L1

Column: mmc4.xlsx-DEGs_TTNtv_vs_729-List_of_DEGs_in_cardiomyocytes_comparing_TTNtv_treated_with_CK-3829729_versus_TTNtv
Genes (150): A2M, ABLIM1, ACADVL, ACTA1, ACTN2, ALDOC, ANKRD1, ANXA2, APOE, ART3, ATP2A2, ATP5F1D, ATP5MC1, ATP5MC3, BRINP3, BSG, BTG2, C14orf180, C1orf105, CASQ2, CCDC3, CCN2, CD151, CD63, CFL2, CHCHD10, CHCHD2, CKMT2, CLU, CMYA5, COL3A1, COX4I1, COX6A1, CSRP2, CSRP3, CTSB, CYB5R1, DES, DGKI, DYNLL1, EGR1, EGR3, EMC10, ENO1, ENO3, FGF12, FOS, FOSB, FTH1, FTL, FXYD6, G0S2, GADD45B, GNG5, HES1, HILPDA, HOPX, HSP90AB1, HSPA6, HSPB6, IGFBP2, IGFBP5, IGFBP7, ITM2A, JUND, KIFAP3, KRT18, KRT8, LMOD2, LRPAP1, LRRC49, MAP1B, MASP1, MFGE8, MGP, MIF, MLLT11, MRPL41, MT-ATP6, MT-CO1, MT-CO3, MT-CYB, MT-ND1, MT-ND3, MT-ND4, MT-ND4L, MXRA7, MYH6, MYH7, MYL12A, MYL2, MYL7, MYL9, MYOZ2, NDUFS2, NECTIN1, NEXN, NME2, NMRK2, NPC2, NPPA, NPPB, NREP, NUDT4, PBX1, PDHA1, PDK4, PDLIM3, PEG10, PGAM1, PHLDA1, PHPT1, PKIA, PLAAT4, PPFIBP1, PPIA, PPIB, PPP1R14B, PPP1R1A, PRKAR1A, REEP5, RPL13A, RPL23, RPL27A, RPLP1, RPLP2, RPS19, RPS27L, RPS8, S100A11, S100A6, SMPX, SPARC, SPOCK1, SSR3, SULT1E1, TAGLN, TECRL, THBS1, TIMP1, TMED9, TNFRSF12A, TNNC1, TNNI3, TPM1, TPM2, TTN, VIM, VMP1, XIRP1

Column: mmc3.xlsx-Temporal_DEGs_Up-Unnamed_0
Caption: similarly over time in both WT and mutant cells (temporal DEGs, Figure S2B and **Table S2**)  Table S2. List of shared temporal DEGs with extended in vitro culture time across genotypes
Genes (455): A2M, AAMDC, ABCA8, ABCC8, ABCC9, ABR, ACE, ACSS1, ACSS2, ADAMTS14, ADCY1, ADPRHL1, ADRB3, AFAP1L1, AFMID, AHNAK, AK1, AKAP1, ALAD, ALAS2, AMIGO1, ANKH, ANKRD40, ANKS1B, ANTXR2, ANXA7, AQP1, AQP7, ARAP2, ARG2, ARHGEF37, ARRDC4, ART3, ASAH1, ASB11, ASB15, ASB16, ASB9, ATF7IP2, ATOH8, ATP9A, AZGP1, B2M, BCAS4, BCL2L11, BCL2L2, BCO2, BEAN1, BLVRA, BMF, BMP7, BRINP3, BTC, C14orf180, C1QL1, C4A, C4B, C7, C8orf88, CACNA1C, CADPS2, CALCOCO1, CAMK2A, CAMK2B, CAMKK1, CARNS1, CASP7, CASQ2, CAV2, CAV3, CAVIN4, CBFA2T3, CBX6, CBX7, CCDC127, CCDC34, CCDC69, CCDC9B, CD109, CD36, CDHR1, CDK18, CEP68, CERK, CHD5, CHGB, CHMP4B, CHRM2, CIPC, CLIC5, CLIP1, COL23A1, COX17, COX6A2, CREG2, CRTC3, CRYAB, CSGALNACT1, CUTC, CYB5A, CYS1, DAND5, DAPK2, DBI, DBNDD2, DCAF11, DCUN1D2, DCUN1D3, DDN, DDO, DENND11, DES, DHCR24, DIRAS1, DLL1, DMPK, DMTN, DPYSL5, DUSP26, DYNC1LI1, DYRK3, ECHDC3, EEF2K, EFNB3, EML1, EML2, ENG, ENO2, ENSA, EPB41, EPB41L4B, ERO1B, EZH1, FABP3, FAM120A, FAM124A, FBXO40, FBXO8, FEZ1, FGF7, FMNL1, FOXJ2, FRRS1L, FRY, FTH1, FUNDC2, FXYD1, FXYD6, FYCO1, G0S2, GABRE, GALNT11, GALNT17, GLP1R, GMPR, GNG7, GPD1, GPR37, GPR39, GPR61, GPX3, GRAMD4, GRB14, GRM1, GSN, HAND2, HECA, HEMK2, HERC1, HERC5, HHATL, HIF3A, HOXB4, HRC, HRH2, HS6ST3, HSD11B1, HSD17B8, HSPA1B, IFNGR1, IGIP, IGSF11, IGSF9B, IL20RA, ILRUN, INSIG1, INSYN1, IRF2, IRF4, IRF6, ITGA10, ITM2A, ITSN2, IVD, JAK2, KANK2, KCNIP2, KCNIP4, KCNK13, KCNQ1, KCNS2, KIAA0319, KIF1C, KLHL3, KLHL38, KREMEN1, L3MBTL4, LAMA2, LDAF1, LDLRAD4, LGALS3, LITAF, LMOD3, LONRF2, LPAR5, LPL, LRRC14B, LRRC2, LRRC75A, LSM14B, LSMEM2, LYNX1, MAOA, MAOB, MAP3K14, MAP3K5, MB, MBOAT1, MEGF9, MFSD6, MGLL, MLIP, MMAB, MPP1, MPP3, MPZL2, MSRB3, MSS51, MT-ND1, MT-ND5, MT-ND6, MTR, MTUS2, MXI1, MYH14, MYL2, MYO5B, MYOG, MYOM2, MYOM3, MYOZ1, MYPN, MYZAP, NACA, NACC2, NAV3, NCMAP, NDRG4, NDUFA1, NECTIN1, NEK10, NENF, NEU3, NFE2L1, NIBAN1, NMRK2, NR3C2, NREP, NRTN, NT5DC2, NTAN1, OAZ2, OLFML2A, OSTN, P2RX1, PACSIN3, PALD1, PARD3B, PCDH20, PCP4L1, PDE1A, PDE1C, PDE4DIP, PDYN, PDZRN3, PEAK1, PEBP4, PER3, PFKM, PGR, PKD1L2, PKIG, PLA2G4C, PLCB2, PLCB4, PLCG2, PLEKHA2, PLEKHA4, PLEKHA5, PLPP1, PLPP7, PLSCR4, POPDC2, PPARD, PPARGC1B, PPFIA2, PPFIA4, PPFIBP1, PPP1R1A, PPP1R1B, PPP2R2C, PRDM11, PRIMA1, PRKN, PRNP, PRR16, PRUNE2, PSME1, PTDSS1, PTP4A3, PWWP3B, PXYLP1, RAB5B, RAB9B, RABGAP1L, RAI2, RAPGEFL1, RASD2, RASGEF1B, RASL12, RASSF5, RBFOX1, RCAN2, RD3L, RDH14, REXO2, RGS11, RGS6, RIMKLA, RIMS4, RORA, RPL11, RPL26, RPL5, RPS15A, RPS23, RPS24, RPS25, RPS27A, RPS4X, RSU1, RYR3, S100A1, S100A13, S100A14, S100A6, SAMD12, SATB1, SBDS, SCD, SCN2B, SCN4B, SFMBT1, SFRP2, SGCA, SH3BGR, SH3GL2, SH3GLB1, SLC12A7, SLC15A2, SLC1A4, SLC28A3, SLC29A1, SLC2A4, SLC39A14, SLC41A1, SLC44A5, SLC4A3, SLC6A8, SLCO5A1, SLMAP, SMCO1, SMIM10L2A, SMIM43, SMIM5, SMTN, SNN, SNX22, SORBS1, SORCS2, SPARCL1, SPHKAP, SPIRE1, SPOCK1, SPTBN4, SPX, ST6GALNAC2, ST6GALNAC6, STARD10, STARD4, STEAP2, SUSD2, SV2B, SYNC, SYNM, TACC2, TANGO2, TBC1D8, TBX20, TCEAL4, TCFL5, TEF, TESC, TGFBR2, TGM2, THSD4, TLCD2, TLL2, TMEM164, TMEM176B, TMEM74, TNMD, TNNI3K, TNNT2, TOM1L2, TOMM40L, TOMM7, TPCN1, TPM1, TPPP, TPRG1L, TPT1, TRIM63, TSPAN33, TSPOAP1, TTC7B, TTYH2, TUBA4A, TXLNB, TXNIP, UBE2F, UBE2H, UBE2QL1, UNC13B, VIPR2, WNK1, XIRP2, YPEL1, ZBTB46, ZBTB47, ZBTB7C, ZNF385B, ZNF395, ZNF671, ZRANB1

Column: mmc3.xlsx-Temporal_DEGs_down-Unnamed_0
Caption: similarly over time in both WT and mutant cells (temporal DEGs, Figure S2B and **Table S2**)  Table S2. List of shared temporal DEGs with extended in vitro culture time across genotypes
Genes (491): AADAT, ABCA1, ABHD17C, ADAMTSL4, ADGRL2, ADM, ADPGK, ADSS2, AFF2, ALG8, AMOT, AMT, ANKFY1, ANKRD29, ANLN, APEX1, APOE, ARHGAP11A, ARHGAP19, ARHGAP22, ARID3B, ARL6IP1, ARSD, ASAP2, ASF1B, ASIC1, ASPM, ATIC, ATP1A3, ATP1B2, ATP1B3, ATP2B1, AURKA, AURKB, AUTS2, BACE2, BACH1, BAIAP2L1, BAMBI, BAZ2A, BICC1, BIN1, BIRC5, BLM, BMPER, BORA, BRINP1, BRIP1, BSCL2, BUB1, BUB1B, C12orf75, C2CD3, C8orf33, CABLES1, CACHD1, CACNA1H, CASK, CCNA2, CCNB1, CCNB2, CCNF, CCT2, CD24, CDC20, CDC25A, CDC25C, CDC42BPG, CDC6, CDCA3, CDCA5, CDCA8, CDH2, CDK1, CDKN3, CEMIP2, CEND1, CENPA, CENPE, CENPF, CENPM, CENPN, CEP41, CEP55, CHEK1, CHEK2, CHST15, CIT, CKAP2L, CKS2, CLCN5, CLDN6, CLN8, CNDP2, CNTN1, CNTN6, COL18A1, COL2A1, COLEC12, COX6A1, CPLX1, CPT1A, CPT1C, CRIP1, CRISPLD1, CRMP1, CRTAP, CSNK1G1, CSRP2, CTPS1, CTSB, CXCL14, CYBA, CYRIB, DACH1, DACT1, DCAF13, DDIAS, DEPDC1, DEPDC1B, DIAPH3, DLGAP5, DNAJC9, DNALI1, DNM1, DPP3, DPYSL3, DRD2, DSG2, DTD1, DTL, DUSP6, E2F2, EBPL, ECM1, EDEM2, EFNB2, ELK3, ENPP1, ENTPD7, EPCAM, EPHA3, EPHB2, EPHB3, ERCC6L, ESCO2, ESPL1, ETV5, EXO1, EZH2, FABP5, FAM174B, FAM234B, FAM91A1, FANCD2, FANCI, FAT1, FCGBP, FGF11, FGFR2, FGFR3, FKBP10, FKBP1B, FNDC3B, FOXM1, FOXO1, FREM1, FRZB, FSCN1, FSTL5, FUCA1, FUCA2, GALNT2, GALNT5, GALNT7, GBA1, GCK, GFPT2, GFY, GGH, GGT7, GINS4, GLB1, GLI3, GOLM1, GPC2, GPC4, GPR161, GRAMD1B, GRM8, GSG1, GSTA4, GTSE1, HACD3, HASPIN, HIC2, HJURP, HK2, HMCN1, HMGA2, HMMR, HTRA1, IGDCC3, IKBKE, IL4R, INA, INCENP, IQGAP3, IRS2, IRX1, ISYNA1, ITGA6, ITSN1, JAKMIP2, JCAD, JPT1, KDM5B, KIF11, KIF14, KIF18A, KIF18B, KIF20A, KIF23, KIF2A, KIF2C, KIF3B, KIF4A, KIFC1, KIT, KITLG, KNL1, KPNA2, KRT19, LAMA1, LDAH, LGMN, LHX1, LIN28B, LMAN2, LMNB1, LMO2, LRRC8B, LRRN4, MAD2L1, MANBA, MAP1B, MARCKS, MARS2, MCM10, MDK, MEAK7, MEGF10, MELK, MEST, MEX3A, MGST1, MKI67, MMP1, MOB3B, MYBL2, MYCN, MYO1B, MYO1D, N4BP3, NAV2, NCAPG, NCAPG2, NCAPH, NCR3LG1, NDC80, NEDD9, NEIL3, NEK2, NEK3, NETO2, NGFR, NIPSNAP1, NME1, NONO, NOVA1, NRG1, NSF, NUDT10, NUDT5, NUF2, NUSAP1, OIP5, OLFM2, ORAI3, ORC1, OSBPL10, PABPC1L, PAICS, PAK3, PAPSS2, PAQR7, PARPBP, PBK, PCDHA4, PCDHB2, PCDHGB7, PCLAF, PDE9A, PGD, PGM3, PIGG, PIMREG, PIP4K2A, PKDCC, PKMYT1, PLAGL2, PLEKHG4B, PLK1, PLK4, PLS3, PLXDC2, PMAIP1, POC1A, POLQ, POLR3A, POMT2, PPAT, PRC1, PRKD3, PRKX, PROSER1, PRPS1, PRR11, PRTG, PSME3, PTPN1, PTPN13, PTPRG, PTTG1, PUM3, RAB36, RAB38, RAB8A, RACGAP1, RAD51, RAMAC, RBFOX2, RCAN1, REC8, RETSAT, RFWD3, RFX5, RHOF, RHPN2, RND2, RPN2, RPP25, RRM2, RRP1B, RTKN2, RUMY2, RUMY4, SACK1D, SACK1G, SALL4, SAPCD2, SARDH, SCN2A, SDC2, SEC11A, SEMA3A, SERPINF1, SETBP1, SFXN1, SGO1, SGPL1, SHCBP1, SHISA2, SHROOM2, SHTN1, SIGIRR, SKA1, SKA3, SKP2, SLC20A1, SLC22A23, SLC25A13, SLC25A15, SLC26A2, SLC29A4, SLC30A2, SLC31A1, SLC34A2, SLC35B4, SLC36A1, SLC39A11, SLC43A2, SLC4A8, SLC5A6, SLC9A8, SLFN5, SLIT2, SLIT3, SMARCC1, SOX11, SPAG5, SPATS2, SPC24, SPC25, SPRING1, SPTLC2, SRGAP1, SRGAP2, SSC4D, ST8SIA5, STIL, STK17B, STK38, STK4, STXBP2, SUSD1, SYNGR3, TACC3, TBL1X, TCF4, TCF7, TCTN3, TDP1, TENM4, TGFB2, TGIF2, THBS1, TIAM1, TICRR, TIMELESS, TMEM132B, TMEM51, TMEM88, TMSB15A, TMTC4, TNFRSF10C, TOMM34, TOP2A, TP53I3, TPBG, TPM3, TPX2, TRIB1, TRIM5, TRIM6, TRIM66, TRIM71, TRIP13, TROAP, TSPAN15, TTC13, TTC9C, TTF2, TTK, TUBA1C, TWIST1, TXNDC17, UBASH3B, UBE2C, UBE2T, UCP2, UHRF1, UNC119B, UNC5C, VANGL2, VCAN, VCF1, VIM, VMP1, VPS33A, VPS33B, VSIG10L, WASF3, WDR11, WDR62, WLS, WNK3, WNT2, WWC1, XKR8, ZDHHC12, ZFHX2, ZKSCAN2, ZMYND8, ZNF185, ZNF217, ZNF618, ZNF827, ZNF850, ZSWIM6, ZWINT
